Paper: PMC4390177
Gene lists read by software from the paper's tables and supplementary files (Rummagene). Names were converted to human gene symbols, whatever the organism studied; row order is not kept.

Column: OMCL2015-397310.pdf-2-Unnamed_2
Genes (7): CCL19, CCL4, CCL5, CXCL10, FPR1, GPR17, VEGFA
